Paper: PMC7494664
Gene lists read by software from the paper's tables and supplementary files (Rummagene). Names were converted to human gene symbols, whatever the organism studied; row order is not kept.

Column: mmc3.docx-8-Unnamed_0
Genes (5): CD82 CRYBG1 DENND2B MMP11 SDCBP
